Gene lists read by software from the paper's tables and supplementary files (Rummagene). Names were converted to human gene symbols, whatever the organism studied; row order is not kept.

Genes (9): DNMT1, DNMT3B, MBD2, MBD4, MBD5, TDG, TET1, TET2, UHRF1
Column: 12915_2022_1404_MOESM12_ESM.xlsx-DNA_methylation-Human_Gene_Aliases; 12915_2022_1404_MOESM11_ESM.xlsx-DNA_methylation-Human_Gene_Aliases
Caption: I Expression profiles of DNA methylation machinery. Gene names are extracted from Trinotate (Table S**6**)  Additional file 12: Table S6. Table of TMP count used to generate z-scores in each heatmap of epigenetic factors

Genes (18): EED, EZH2, KDM1A, KDM1B, KDM3B, KDM4A, KDM4B, KDM4C, KDM5A, KDM5B, KDM6A, KDM8, SETD1B, SETD2, SETDB1, SMYD3, SUV39H2, SUZ12
Column: 12915_2022_1404_MOESM12_ESM.xlsx-Histone_Methylation-Human_Gene_Aliases; 12915_2022_1404_MOESM11_ESM.xlsx-Histone_Methylation-Human_Gene_Aliases

Genes (79): DNMT1, DNMT3A, DNMT3B, DNMT3L, EED, EZH1, EZH2, HAT1, HDAC1, HDAC10, HDAC11, HDAC2, HDAC3, HDAC4, HDAC5, HDAC6, HDAC7, HDAC8, HDAC9, JARID2, KAT2A, KAT2B, KAT5, KAT6A, KAT6B, KAT7, KAT8, KDM1A, KDM1B, KDM2A, KDM2B, KDM3A, KDM3B, KDM4A, KDM4B, KDM4C, KDM4D, KDM4E, KDM5A, KDM5B, KDM5C, KDM5D, KDM6A, KDM6B, KDM7A, KDM8, MBD1, MBD2, MBD3, MBD4, MBD5, MECP2, SET, SETD1A, SETD1B, SETD2, SETD3, SETD4, SETD5, SETD6, SETD7, SETD9, SETDB1, SETDB2, SMYD1, SMYD2, SMYD3, SMYD4, SMYD5, SUV39H1, SUV39H2, SUZ12, TDG, TET1, TET2, TET3, TRDMT1, UHRF1, UHRF2
Column: 12915_2022_1404_MOESM24_ESM.xlsx-RGS_sources_and_details-Gene
Caption: Uniprot (October 5, 2021) to generate reference gene sets (RGS) per family (Additional file **24**)  Additional file 24: Table S9. Reference Gene Set (RGS) sources and details of proteins utilized in phylogenomic pipeline

Paper: PMC9476566
